Paper: PMC10357820
Source: Rummagene, which extracts columns of genes from supplementary tables. Genes are given as human symbols even where the study used another organism, and not in the table's order.

Column: fmolb-10-1197921.pdf-1-E3_ligase
Genes (13): DTX3, RNF24, RNF125, WWP1, RNF157, ZFPL1, RNF122, RNF214, RNF121, RNF183, RNF149, CBLC, RNF182
